Paper: PMC11253389
Gene lists read by software from the paper's tables and supplementary files (Rummagene). Names were converted to human gene symbols, whatever the organism studied; row order is not kept.

Column: 13046_2024_3107_MOESM3_ESM.docx-0-Transcript
Genes (6): CD163, CD86, GAPDH, IL10, MRC1, THBS2
